Paper: PMC11349380 (part 3 of 6)
Gene lists read by software from the paper's tables and supplementary files (Rummagene). Names were converted to human gene symbols, whatever the organism studied; row order is not kept.

Column: mmc2.xlsx-Stimulated_Total_Identified-Ensembl_Gene_ID
Genes (1566): KRT18, S100A11, COA3, KRT6B, RAB23, DCD, GSTP1, MYG1, AP2A2, CCT3, RAB18, CDK11B, HNRNPA3, VAT1, KRT13, HSP90AB1, FARP1, TMEM161A, LEMD2, PPIA, EIF3B, GNA13, ALDH1A2, CPVL, DRC9, MSH2, PUM1, MCM6, ARL5A, HADHB, STRAP, PGK2, CSNK2A1, RPS16, TOMM70, HSD17B10, PSMC6, SERPINB13, ACSL3, PRDX5, TLE3, DHCR7, CBX3, ENO2, ECM1, EIF2AK3, AMZ2, CUL2, CAND2, PPA1, RAP1A, MRPL22, ITIH2, PRPS2, GAPDH, ATP5MK, EIF5AL1, AZGP1, ZMPSTE24, VDAC1, LONP1, CIT, C1QBP, SLC25A11, RPLP0, CAND1, CCT4, RPL6, MAP2K2, HNRNPD, TMED2, H2AC14, ANXA5, LANCL1, RABL3, TRABD, SEPTIN6, H2AX, PHB1, UBE2E2, SRSF4, SGPL1, RPS23, RPS27L, G3BP2, HNRNPAB, S100A8, UBB, RPL14, YWHAZ, TKT, PPIP5K1, RAB35, MRPL55, PLCB4, FAR1, CCDC47, SHMT2, UPF1, HPR, EIF4A3, SNRPA, PCDHA8, ARL6IP1, CAPNS2, ORMDL2, EIF4G1, PKP1, TMOD3, H1-2, DSG1, SEC23A, PDIA3, POLDIP2, ADAM10, DCAKD, AGPS, SEC22B, ECI1, TUBA1B, KLK7, LIG3, APOD, OLFML3, TUBA1A, KPNA2, DCXR, MAP2K7, LACRT, TUBA1C, TMEM33, RALB, RRAGD, SRPRA, VBP1, HACD3, S100A14, KRT6C, YTHDF2, GOLGA4, GSDMA, TUBA4A, HBG2, TUBB4A, IMPA2, H1-4, LMAN1, MYL6B, TUBA8, NDUFS6, CLPX, IPO7, GNAI3, KRT6A, EIF3I, EFTUD2, NDUFV1, CAPN1, ACTC1, ARPC4, CCDC86, CNDP2, TPM3, VDAC2, ACKR1, DDB1, RAB14, TPM4, GOT1, SLFN11, SNRPB2, EIF2S3, COPB1, ALOXE3, DHRS7B, CCDC88B, ITIH4, SCGB2A1, IL36G, COPG2, PGRMC2, ALAD, PLOD1, RAC1, MATR3, PIP, HSPA4L, LRRIQ4, BPIFB1, SRSF1, IPO5, TRAPPC1, TBL2, PREB, HELLS, LMNB2, NUCLEOLIN, RAC3, H2BC15, CS, DRG2, CHP1, SCG2, NDUFA5, DDX3X, DLD, SMARCA1, ANXA11, CTBP2, AHNAK, SNRPD1, PDCD6, MYL12B, MLF2, IRS4, MRPL34, APOC3, PRKCSH, MYL9, PRKAR1B, NDUFS7, KRT84, ATP5F1D, TOR1A, KRT36, KRT35, MSMO1, H2BC12L, KRT8, PPP4R3B, ATP5PB, PTBP2, ATP6V1B1, RPS6KA6, ITGB7, RPS29, CFHR3, ADPGK, PEBP1, JHY, COA7, TTN, ATP13A1, DLAT, CPNE3, KRT79, UBE2D3, YBX1, PPP2CB, DNAJB1, PRDX3, SNRPE, DSC3, MAP2K1, GNAS, UFL1, NSUN2, YARS1, S100A2, UCHL5, TUBG1, AHSG, COX5A, AP3D1, RPS4Y2, CERS2, LCN1, ACSL4, TOLLIP, SLC25A1, SDF2, PRPS1, ATP5PO, ACTA1, ALDOA, KLKB1, DNAJB8, APOA2, S100A7, RPL26, CHD4, SNRPC, PIKFYVE, GALK1, ARL8A, MCM4, UBL5, HSP90B1, HLA-B, PCNA, SKIC8, SHLD2, GET3, H2BC17, RPL28, UBXN6, FAR2, DDX47, ANXA2, AK4, DDX19A, EHD3, STRN3, RAB6A, TIMCC, PRMT1, NDUFS8, SERBP1, COPS4, HNRNPF, MTHFD1, CFDP1, UBE2G2, NDUFS5, DDX1, ANXA6, LMNA, PLBD1, TARS1, NTHL1, ESYT1, SLC25A17, CALR, FARSB, COPZ1, ITGB2, P4HB, FADS2, HDAC3, STT3A, ERLIN2, RAB25, MAST2, DPM1, ALB, SF3B3, CCT5, GGH, PLCB3, MYL6, CCT6A, IQCF1, HSD17B4, RRAS, RAP2C, UCK2, CAPRIN1, MRPS2, PRKCD, GPI, NSUN4, TMEM43, IMPDH2, PABPC1L, LDHB, VIM, RPL4, CST6, FLOT2, APOE, RHOB, DNAH8, PSMB2, TFAM, EIF5A2, DNM3, IVD, AP2M1, IDE, PLEC, COX6C, FBXO32, NIPSNAP1, DDOST, TLK2, HSD17B12, ACSL5, KRT15, WBP2, XPO5, CTSC, EEF1E1, TGM3, PNP, HSPA2, CST1, RPS6KA3, DNAJB6, VAPA, SETSIP, EIF3E, CDC42, UBIAD1, DNAJB9, DYNLL2, GCDH, PPP1CA, KPRP, C4BPA, PARVB, CDK1, RPL35A, EIF4G2, OAT, ELAVL1, ATP5PD, CCT2, NONO, RHEB, NAPB, HSPD1, RIC8A, NIPSNAP2, UQCC5, ARF3, IDH1, CSTA, RPSA, SLC25A5, ANXA4, HBG1, CTNNB1, HK1, TMEM109, LMNB1, C1orf226, TNPO1, PSMD9, FLG, RPS5, USP7, ANK3, MTHFD2, SCO2, MPST, H2BC21, U2AF1, GATD3, HM13, UBE2M, VWA8, TRAP1, SERPIND1, ARFGEF1, SERPINA12, MAIP1, G3BP1, MYBBP1A, TMED10, LPCAT3, GNB1, CNNM1, TUBB4B, RPS3, ATAD3C, SAE1, PNPT1, RPL13, FAM162A, DHX9, ORC6, DDX39A, SSR4, SLC41A2, CUL3, XPNPEP3, COPS8, APOH, CCT7, STAG3, RTL8B, OPA1, TUBB6, ANXA1, RHOC, TGM5, COPA, CFL2, ARL5B, PSMC2, HNRNPA0, SRP9, ATXN1, PPIB, YTHDF1, FKBP4, LYPLAL1, RBFOX3, RANGAP1, EIF3C, GDPD3, NME1, CUL4A, AAMP, COX15, NEFM, IQCF2, RPS27A, RAB6B, RPL38, RBM4B, ETFB, BTN2A1, ELOVL7, SMARCA5, H2BC14, RFC2, FABP5, AIMP2, NEFH, ACP1, PYCR2, LAMP1, PSMA6, RAB11B, PLAA, DIRAS1, KRT73, PHETA1, RFC4, RAB2B, PTPN1, RPL23A, PSMA5, PSMB4, KRT27, DRG1, MYL12A, EPRS1, IDH3B, GLUD1, ST13, FECH, NDUFA13, PEX16, RPS12, ALOX12B, RIC8B, EARS2, RAP2B, NSDHL, RPL5, NDUFS2, SUB1, PAICS, PRSS37, H2BC13, UXS1, METAP1, FSCN1, MPC2, SYNGR2, SLC25A13, A2M, HARS1, CCT6B, ARF5, CAPNS1, PSMA8, EIF4E2, COQ5, UBE2E1, RBM14, NAMPT, H2BC9, PPM1F, SERPINB12, IGF2BP3, FLNB, POLD1, S100A6, QARS1, ORMDL3, GLRX3, PDCD10, ALDH18A1, RBBP4, TRIM29, PFN1, GSTK1, EMD, JUNB, PSMA3, ATP5F1B, ZNF701, TUBG2, ACADS, FASTKD4, PPP1CC, SERPINA1, TPP1, CCDC178, PPP4R3A, IL37, GNAQ, H2AC20, RPS15, TMPO, SRSF8, RUNX1, TMX3, ORMDL1, EHD2, AHSA1, RBBP7, IMPDH1, CCDC127, IARS1, PUM2, MTARC1, KIF1B, EPB41L3, UBR5, OXR1, VDAC3, DDX46, TM9SF3, TIMM50, ARF4, KRT71, IGLL5, UBE2N, GET4, ARL8B, TMEM70, TUBB3, HSPH1, CNOT9, RASSF9, KRT10, BUB3, AHCY, TST, EMC1, LPCAT1, NME2, G6PD, COQ8A, NUDT21, TMEM97, ILF2, RALY, FAM3B, PRKDC, RTCB, YWHAB, RPL17, SEPTIN14, ITGB1, EIF3CL, P3H4, H2AZ1, ACTR2, H2BC18, TARS2, GRK2, TRIM23, DEK, MAPK1, MRI1, PA2G4, ATP1A3, RPL36AL, RCN1, DDX3Y, GC, RAB10, BRAF, NTPCR, EIF3A, APOB, A1BG, MAST3, PMPCB, ATP2A3, MRPS7, DSC1, VCL, IARS2, IDH2, LTF, SERPINB7, CTNND1, RTL8C, RPL8, MFN1, PPP2R1A, ATP6V1E2, TRIP13, APOA4, SDF2L1, EEF1A1, DNAJB11, TLE1, RPS27, DDX17, BCAP31, RPL37A, NAP1L1, SERPINB4, SNRPD2, ATP2B2, RRAS2, KRT17, PSMD8, ATP12A, HLA-C, RBMXL1, H2AC1, SORD, VPS35, RPL7, HSPB1, HNRNPU, NFS1, MRPL17, PYCR1, HNRNPDL, CALU, PSMC1, SCPEP1, ABCF2, YARS2, RPL22, KRT14, SEC63, S100A16, QKI, CFAP20, KRT4, JUP, TPM2, PGK1, QPCTL, TLE2, MRPS18A, RPL9, HDHD5, FEN1, PPP2R2B, RPN2, PDHA2, VAMP3, KRT85, DAP3, PPP3CA, RAB3D, CKAP4, CYC1, ARF1, RPL27, SLC25A4, EIF2S1, TLN2, RAB3GAP2, KATNAL2, ANXA7, SEPTIN2, RAB6C, GNAI2, RPL34, CNOT1, APOC1, PISD, HPRT1, RPS26, HLA-A, GFPT2, CAB39, HSPA5, CPNE2, MRPL33, SNRPD3, PRKRA, RBMXL2, RPS11, PCBP2, DENND5A, AMY1A, ESYT2, RAB3C, TUBB2A, ARL2, ALDH2, ATAD3A, HSPA4, GOT2, XPOT, MRPL53, AIFM2, H2BC3, GPN1, ASAH1, SLC27A2, SYVN1, NVL, IQGAP2, TLK1, TMED9, SRSF3, UGGT1, HTRA2, TIMM23, NAA10, MOGS, SDHA, KIF1A, UBE2E3, KRT2, RPL10L, DDX5, GGCT, S100A9, PERP, SERPING1, PSMD1, CALML5, EEF1G, RRAGB, NOL7, SERPINB5, SFPQ, PDIA6, SEL1L, NACA, ATP5F1C, OCIAD1, TRIM28, PSMD5, SRSF6, RAC2, ATP6V1E1, AURKAIP1, RTL8A, ALDH9A1, CP, HADHA, MCM8, ME1, AAAS, RDH11, RPL19, MRPL14, GARS1, CLU, TOR1AIP1, H2AC6, FANCI, RANBP1, PPT1, ELOC, CTSA, MRPL11, RPS8, MRPS11, SAMM50, DDX41, CMPK1, HNRNPM, PTK6, IER5, GBA1, TARDBP, TMEM167A, HK2, RANBP3, PFKM, KARS1, RPL27A, RBM4, SMARCE1, FHL1, TIAL1, UBE2D2, TRMT112, APOO, ATP5MG, NPM1, GNA11, EIF3L, PDHB, RAB6D, SPTBN1, IRAK1, EGFR, ALG2, RO60, PGRMC1, LYZ, RPL23, CTSD, DHX15, PRDX1, RPL26L1, TPI1, KRT28, CCT8, GSN, ELOVL1, PIK3C2A, RRAGA, KTI12, CSNK2A3, AUP1, AIFM1, SFXN1, ACADM, HSPA6, EIF2AK2, PABPC1, EPPK1, DNAJB12, RPL31, EHD4, HDAC2, CSNK1G1, NT5C3A, INSR, CTSH, PRDX4, INO80, RPS15A, RPL30, RPL10A, DMBT1, DNAJC7, CREG1, PPP3CB, ARG1, COXFA4, PSMD13, NPEPPS, GMPPA, RPS6, YBEY, PI4K2A, HNRNPA2B1, DNAJB2, POR, CHD5, H2BC11, LGALS3, KRT80, RANBP6, STRN4, TRMT10C, CNP, SELENOV, KRT76, PSMD2, MARS1, SCGB1D1, SLC25A6, PSMD7, SH3BGRL3, RAB38, EEF2, PFKP, OGFOD3, INA, PSMA4, DDX19B, HDLBP, YME1L1, UBA2, CAPZA1, MAP7, RPS28, ATP6V1B2, BPIFA1, TSLIG3B, EPHX1, FASTKD1, IDH3G, MAST1, RPL29, STXBP3, ACTN1, PSMD12, TADA2B, DNMT1, DNM2, PTP4A1, RPL35, TOMM40, SLC3A2, PRDX2, GPD2, ARL1, CFH, PSMB7, HDAC1, LARS1, RIMOC1, FUS, NMT1, STUB1, KRT77, SERPINB3, NDUFAF3, PCMT1, SEPTIN7, HRNR, MYH10, RAB1A, NRAS, YBX3, CFL1, EIF3D, NOP2, GAPDHS, UBC, FARSA, PPP2R2C, PYGB, NEFL, ATP6V1A, GNAL, RAP2A, CLPTM1, IMMT, SRRM1, STRN, ERCC2, CENPE, CUL5, RPL13A, XRCC5, NDUFAF2, HBZ, METAP2, GM2A, KDSR, PSMA7, HSP90AA1, HNRNPA1, PRDX6, HP, LBR, SLC25A3, CYB5R3, ELAC2, SYNCRIP, ACSL6, ATP2A1, RAB3B, ARF6, CALM3, TCP1, CCDC175, ERP29, APOA1, MRPS21, BLVRA, PHGDH, COPB2, KLK5, UCHL1, PPP1CB, ALDH3B2, BAG2, RPS19, PABPC4, RPS10, DDX4, FLNC, PCCA, EHD1, FRY, HBB, LCN2, ATAD3B, MTX2, KIF1C, PCYOX1, PSMB5, RPL39, VCP, KRT3, CHPT1, CLTCL1, RPA2, PBDC1, ECHS1, IGF2BP1, DNAJC19, PMPCA, SEC11A, TUBA4B, KRT1, RALA, LETM1, SRRT, KRT16, CUL1, H2AC7, STAU1, GRWD1, RPL21, SEPTIN8, HMOX1, MAT1A, PTRH2, NDUFA10, GPNMB, ATP6V1H, SET, CUL4B, RBFOX1, ZNF888, RAD51, ANKRD61, SLFN13, TYMP, VSIG8, H2AC21, MRPL16, COASY, KRT38, PSMB6, RAB32, ATP2A2, ATP1A1, HNRNPA1L2, POF1B, AP2B1, ME3, ILF3, C5AR1, H1-10, RAF1, ACAT1, SNRPF, RTN4, GFM1, SAMHD1, ACTG2, PSMD11, YIF1B, POLR2B, SLC41A1, LPGAT1, POTEJ, DBN1, ETFA, MCM5, PLBD2, HINT1, GFPT1, ARFGEF2, KMT2C, TXN, FAF2, PSMD3, BYSL, EMC2, YWHAG, CREB1, RACK1, RPL24, CHST14, KRT81, VTN, KRT9, H2BC12, GPHRB, UBA52, TRIM4, RPS14, ATF1, RAB8A, XRCC6, MCM7, EIF2S3B, DPH2, RAB8B, NOP14, RPS6KA2, WDR5, PSAP, RPS20, RNF113A, MYH9, PRPH, CHD3, ARPC2, RPN1, RPL32, AFG3L2, LMF2, HBD, SEC61B, KPLCE, DSP, ALG1, RAB9B, YWHAQ, HSPE1, RAP1B, AP1M1, CASP14, KRT7, DHCR24, SERPINA3, TIMM23B, RAB1B, CTBP1, ARMC6, GNB4, CDK11A, SRP68, ACAA2, NDUFB10, MFGE8, TIMM29, KLK11, GNB3, SUCLG1, NAA11, TMEM126A, FFAR1, TALDO1, CDK10, APMAP, ERGIC1, DYNC1H1, PHB2, RAB21, KRT5, KRT86, RHOT2, TMEM131, MSI1, NME3, MLEC, PSMC5, SNRPA1, MTHFD1L, ACTB, STIP1, KRT78, ATXN10, NDUFA12, AARS1, DDX25, DIS3, CAD, RPS7, ACACB, PKM, ORM2, HNRNPH3, LY6D, CCDC22, UCK1, PPP2CA, HNRNPK, EIF2S2, STAU2, FLG2, VAPB, HNRNPC, UBR4, SRSF2, RBMX, PPP2R2D, CST2, ALDH7A1, MCM2, HPX, RAB29, PSMA1, ERP44, WDR17, H2BC5, TUBA3D, RAB9A, PSMC3, SBSN, PABPC3, SDHB, DNM1L, MAP3K15, CAT, MRPS34, MRPS23, PAPOLG, KRT83, RAB13, YOD1, SLX9, GNA14, ATL1, TRAPPC5, LAP3, COPG1, MSH6, UQCRC1, PSMD6, SLC25A31, FLNA, PRPS1L1, ACADSB, ACADVL, IGF2BP2, SNRPN, SNX32, MTX1, ERLIN1, TECR, SEC61A2, EIF3F, ALDH3A1, HAL, SIGMAR1, ETF1, USP5, RPS4X, RHOA, PSMB1, CRTAP, PRR23D2, SEMG1, RAB30, SAR1A, RCN2, PPIP5K2, CKB, EIF3H, CSE1L, COPE, LGALS3BP, PEG10, PLD3, KIAA2013, SNRPB, MRPL10, AVPR2, GSPT1, UTS2, KHSRP, DSTN, MYO1B, MAT2A, ATP5ME, MCMBP, CLTC, TRUB1, RRAGC, PGAM5, SLC41A3, NAPA, TXNDC5, EFHC1, PTP4A2, PC, CLPB, PPP4C, MYO6, LRRC59, ENO1, TUBB8, RPL18A, EIF4A1, VAMP2, HSPA9, GRPEL1, ITGB5, ENO3, EMC7, UNC45A, RDH14, KRAS, RAB5C, KRT75, TIPRL, RPL12, RRM1, IDH3A, ATP5F1A, DCAF6, DTYMK, SFXN3, CNIH4, SLC25A12, LRRC15, CSTB, RPL36A, TUBAL3, PARP1, IVL, GNB2, RAN, SACM1L, XPO7, TLE4, SEMG2, COX4I1, XPO1, VPS4A, LRRC1, CEPT1, PPIF, C3, UMPS, DNAJA2, MFN2, ACTG1, DAD1, ISYNA1, ALDH3B1, SFN, PPP3CC, SEC61A1, CUX2, POTEE, TMX1, PABPN1, MSI2, RPL36, MRPL57, PTPN2, CSNK1G3, RARS1, SRP54, RAB11A, NUDC, PDHA1, CDC37, DCUN1D5, CALML3, YTHDF3, COL1A2, SERPINB2, KRT72, SPTLC1, EMC3, FKBP8, CHCHD3, RER1, PPP2R1B, PCBP1, ALDH1A3, TMPRSS13, TUBA3E, FASN, NDUFAF4, APOC2, SKP1, MRPS26, CTPS1, CYB5R1, RPL15, NARS1, CRYZ, MDH2, FDXR, STON2, RPS24, EIF4A2, MIXL1, PZP, ARCN1, TIMM44, RPS2, RPS13, ATP1A2, RPS4Y1, POTEI, ME2, PLXNA2, JCHAIN, MASTL, ATP2B3, S100A7A, H2AZ2, CCL7, UBE3C, RPS3A, NCCRP1, CSNK1G2, PFKL, HNRNPH2, PPP2R2A, MYO1C, SRP14, EEF1A2, PTBP3, EIF4E, SEPTIN11, APRT, MAST4, STT3B, RAB5B, SMAD4, CAPN2, EIF3G, PDIA4, SDR9C7, SLIRP, RBX1, DYNLL1, RAB2A, IGF1R, AMY2B, GANAB, DES, RPS21, ACSL1, MCM3, HSDL1, SRPRB, YWHAH, ADRB2, DNAJA1, VPS25, ATP5MF, RPL11, HSPA8, KPNB1, FEM1B, STK39, KRT25, MTOR, HTRA3, SND1, GPX1, RAB7A, UQCR10, PSMD14, ACTA2, DDX21, H2AJ, RAB4B, PSMD4, AMY2A, HAX1, ALDH3A2, DARS1, DNM1, GSPT2, KRT19, PLXNA1, BLMH, PRSS3, RFC5, SAR1B, RFC3, NDUFA9, A2ML1, DNAJC10, FRYL, TMED4, SPCS2, PID1, H2AC12, RPLP2, RPL3, PNO1, PLXNA4, LRPPRC, HKDC1, VPS4B, DNAAF5, RUVBL2, TTR

Column: mmc2.xlsx-Stimulated_Total_Identified-Gene_Symbol
Genes (1665): COPB2, PSMB7, STAG3, COX15, LOC102724023, IMPA2, HSP90B1, UCHL5, STAU2, PA2G4, MTHFD2, SAMHD1, NDUFA9, RPS27, PLXNA1, HSPD1, ACAA2, CHCHD3, RPL34, RPL8, CPVL, MYO1C, FRYL, CLPTM1L, PARP1, IDH1, DDB1, S100A9, YBX1, PRSS37, TUBA1C, CFL1, UBE2D2, EGFR, IL36G, EMC2, ME1, RPL21, TOMM70, RPL10L, CAPN1, SCGB1D1, QARS1, ATP5ME, DNM3, SAR1B, SLC27A2, AFG3L2, PRSS3, POTEE, RPS4X, SERPINA12, CS, UQCC5, DDX47, PALM3, MAPK1, EEF1B2, TLE4, SFXN3, PRMT1, ARPC4, RPS15A, NDUFA10, MRPS21, POLD1, AP2B1, PPIP5K1, RAB5C, RBMX, RAB11A, DTYMK, WDR17, CCDC47, LIG3, PPP2CB, KRT2, H2BC5, LCN1, GRPEL1, RPN2, FAM3B, SPTLC1, PID1, AARS1, BTN2A1, CCT4, NTPCR, DDX1, P3H4, SEL1L, SETSIP, TOMM40, PFKM, UQCR10, SLC41A2, EIF3F, COA3, MTARC1, RPS6, COPA, ASAH1, CAPRIN1, GPX1, RAB2A, DNAJC10, CTPS1, EIF4G2, PSMD7, GNA13, CCT8, RUVBL2, RPS12, DHCR7, HDAC3, GET3, BAG2, GAPDH, NDUFS5, HSPB1, RPL13A, NIPSNAP2, HLA-E, RPS14, MYBBP1A, ERCC2, ARF5, DIS3, LRRC15, ETFA, YTHDF2, KRT71, PPP2R2B, HSPE1, HBG1, SERPIND1, CENPE, CLTC, MCM7, DSC3, CFHR3, ENO1, DARS1, UBE2E2, RPL38, RPS6KA6, GFM1, IGF1R, SF3B3, RAB6D, HNRNPF, ARF3, FAR1, S100A7A, VAPB, SGPL1, VCP, RAP1A, DPH2, PDCD10, DNAJB12, PFKL, NDUFAF2, RALB, STAU1, DNAH8, RPL26, PGK2, HSPA4, KRT76, TUBA3D, PPP3CA, EARS2, TMED10, TRIM29, SCGB2A1, KRT75, TLN2, RPS15, PHGDH, ALG2, RTN4, RBBP4, CRTAP, CAND1, IDH3A, ATP12A, HNRNPCL3, MAST3, CSNK1G3, APOA1, IQCF2, SERPINB12, PRDX4, TMEM131, PIP, CTSD, RDH14, ORMDL3, PRSS1, KATNAL2, EIF3B, CCDC22, IMPDH2, KRT4, KRT14, PPP2R1B, SEPTIN8, UFL1, TKT, HSPH1, RHOC, H2BC15, PSMD11, PIK3C2A, ELOC, HMOX1, LPGAT1, ALDH3A1, LRRC59, PPP1CC, COPB1, YWHAH, MYL6B, CSTB, RFC3, RDH13, VDAC2, ERLIN2, RAB25, ITGB7, MYL9, RPS26, PRKCSH, DNAJB1, ARF4, RPL17, MRPL33, PPIF, TGM1, COPS8, ECHS1, G3BP2, LANCL1, QKI, SNRPN, SRP9, RPL26L1, RRAGD, VBP1, KRT10, RBMXL1, GPNMB, KPNA2, MYO6, HTRA2, PDIA4, ALDOA, EIF5A2, YWHAB, LBR, VDAC3, VTN, RPS7, YBEY, TUBB6, GC, HSD17B4, ACTA2, RPS4Y1, ADRB2, ALDH7A1, CAB39, UBE3C, PSMD1, S100A6, PGAM5, RPL32, HNRNPD, SEPTIN14, KRT5, STT3B, RPL6, TMED2, SERPING1, SET, GRWD1, NDUFAF4, MRPL22, IVL, PIKFYVE, ARG1, ATP6V1H, EEF1A1, KRT9, RAP2B, RPS4Y2, BYSL, RAB35, PAPOLG, IPO7, CLTCL1, GNAI2, RPS10, MTX2, ATP5F1C, TALDO1, MRPS23, PPP2R1A, UCK1, NSUN2, SLC25A12, DRG1, CPNE3, ADPGK, GNAI3, FASTKD1, OXR1, RAB3GAP2, COXFA4, DMBT1, VARS1, AHCY, PLEC, TUBA1A, ISYNA1, KRT16, RPS6KA2, TMOD3, DDX4, KRT7, HSD17B10, UBIAD1, FFAR1, RAB14, NAPB, HNRNPR, SLC25A31, TTN, ZMPSTE24, ANXA7, CRYZ, CERS2, C4A, ALDH9A1, SUB1, H2AC1, PTBP3, LAMP1, CAT, SCPEP1, MAIP1, RPL28, SEMG1, COX4I1, AP1M1, RAB10, YTHDF1, RPL11, UBA2, PPP2CA, PNPT1, CTBP2, PLOD1, EIF2S2, PABPC4, NUDT21, TLE1, XPO5, CFAP20, TLK2, PYCR1, PSMD5, SNRPA, APOH, MYL12B, SSR4, KHSRP, ACSL5, NPEPPS, RAB9B, PRKDC, DRG2, EEF1E1, KRT77, RRM1, MRPL57, BPIFB1, ENO3, RPL27A, ACTA1, NUCLEOLIN, NEFH, C1QBP, HSD17B12, RPL3, DHX9, LMNA, SHMT2, MRPL11, PSMC1, ECM1, EIF2S3, EHD4, TMPRSS13, VPS25, ORM2, NAP1L1, HLA-G, IVD, CFH, GNA14, TIMM50, SDR9C7, DDX17, TRMT10C, CUL4A, MFGE8, CUL1, LPCAT3, RPL36, IGF2BP2, SEC23A, DES, YIF1B, HNRNPA1, SERPINA3, CFL2, MRPL34, STRN, DHRS7B, SHLD2, EIF3A, METAP1, SEMG2, CCT7, TLE3, HPR, TMEM97, HP, LMNB2, ALDH1A3, FBXO32, TMEM43, NDUFS1, RAB8B, CAD, AMY2A, RPS27L, GRK2, SAE1, ANKRD61, EMC3, DNAJA2, NDUFAF3, AK6, ATP5MG, ILF3, RAC3, SCO2, KRT6B, INA, ALDH3A2, PRKCD, TUBG1, NDUFS7, TPM2, PRR23D2, DCXR, LACRT, MRPL16, ERP29, KIF1B, EMC1, S100A16, ATP6V1B2, HSPA8, RALY, EEF1A2, USP7, CAPN2, CHPT1, SLIRP, FAF2, SERPINA1, EIF2AK2, RAB13, PMPCB, MTX1, NSUN4, RNH1, NOL7, RPS23, MRPL55, PSMD14, MDN1, SRSF8, TUBB, UQCRC1, RPL12, KRT18, DHCR24, RACK1, SERPINB2, LMF2, CTSA, HADHB, RTL8A, CDK10, SEPTIN7, TRAP1, YTHDF3, PTPN2, EIF4A1, ELAVL1, RPL18A, ACTN4, HNRNPAB, YARS1, HK1, KRT27, MRPS11, UBA52, PSMB2, RPS28, FARP1, MCM8, TUBA4B, DCUN1D5, OLFML3, DNAJB6, RPS20, PRPS1, TAF15, CNIH4, FAM162A, IDH3G, SERPINB13, TRABD, ARL2, SELENOV, ATAD3B, ATP5MK, EPRS1, RDH11, FKBP8, PSMB6, CAPZA1, H2BC3, ELOVL7, CYB5R1, KRT83, ACADS, HSPA4L, CKB, RANBP1, TTR, SDHA, PRSS2, PHB2, RHOT2, FLOT2, CDC42, SEPTIN6, PSMA3, TCP1, VDAC1, ACTR2, ATAD3C, EPPK1, LMAN1, STON2, MSH2, ABCF2, ITIH2, RPL36AL, KRT19, TIPRL, ATL1, IGF2BP3, CP, ORMDL1, ARF6, PLD3, DYNC1H1, H2BC21, MCM2, CNDP2, ATP5F1A, PNP, ACADSB, SKIC8, YME1L1, CDC37, KRT86, MAP2K1, TIMM29, RPS19, B2M, COPE, HTRA3, KIF1A, PSMB5, CDK11B, SMARCE1, RPLP0, RUVBL1, ATP6V1A, SDF2, PSMC5, ALDH1A2, SPTBN1, GOT1, RPS9, TMX1, TUBB4B, CASP14, LGALS3BP, NSDHL, SERPINB5, CIT, CALM3, NFS1, MRPL17, KRT37, DDX21, STRN4, APOC1, QPCTL, PPP4C, TUBA1B, NME3, CUL3, AIFM1, KRT20, HNRNPH3, NARS1, PPP1CA, C5AR1, HNRNPM, RUNX1, TMEM126A, SLC25A1, ARFGEF2, MAP2K7, FDXR, NOMO1, TLE2, HPRT1, NAA10, RAB6A, RRAGC, XPOT, UBXN6, SLC25A3, VPS4A, TUBB2A, HDAC2, TARDBP, PPP4R4, FASN, HNRNPH1, ITGB2, CTSB, GSDMA, SNRPD1, PSMD3, STXBP3, SND1, SRSF1, AVPR2, SLC25A17, SRPRB, FKBP4, KRTAP16-1, USP5, KRT25, CCDC178, CHD3, ST13, MCM4, CALML5, HSPA1B, SIGMAR1, S100A8, MRPL53, DDX39A, MAST2, ABCF1, RPL7, SRSF2, FAR2, KLK7, RPL36A, PSMD8, YWHAZ, DNAJA3, ALAD, SERPINB7, SEC11A, DDX41, RAN, HNRNPA3, EMC7, HSPA6, SFPQ, SLC25A13, PSMA8, HNRNPA1L2, HSP90AB1, AP3D1, P4HB, MSI1, SKP1, RARS1, C4BPA, SNRPB, RRAS, NONO, S100A7, ARMC6, KRT84, RPS8, RAB30, UCHL1, IARS2, NAPA, DNAJB11, LYPLAL1, SMAD4, ACSL6, ACSL4, NACA, XRCC5, H1-4, LONP1, KRT1, PREB, SFN, PCBP2, HDAC1, ARL1, COASY, RPS11, SNRPF, ACADVL, AMY1A, FECH, TRAPPC1, NOMO2, RABL3, TRMT112, RBM14, CST1, DNMT1, SNRPA1, DLD, NDUFA12, ATP1A1, NOP14, H2AC12, SORD, MATR3, EIF5A, SYNGR2, SDHB, IARS1, ATP5PO, PTP4A1, KARS1, RAC2, DSC1, RO60, LEMD2, RPA2, SLFN13, UBE2G2, TBL2, DDX5, ACADM, ATAD3A, SLX9, PEBP1, FLOT1, PPP3CC, HLA-C, SLC25A5, GLUD2, HSPA2, LRRC1, PKP1, H2AJ, MCM5, TMED4, HAL, RAB32, RPL22, COX5A, NPEPL1, RAB6B, KRT12, PERP, CMPK1, H2BC26, RNF113A, RIC8A, KRT6C, IMMT, SURF4, OPA1, SEPTIN11, DHX15, HNRNPDL, RPLP2, RCN1, S100A11, VIM, ATP2A3, JUNB, MYG1, GSPT2, NOMO3, EIF3G, DNAJB8, PTPN1, PLCB4, JHY, NDUFS3, COQ5, DBN1, GARS1, GGCT, RBX1, CREG1, UBC, ANXA11, MDH2, CALU, TUBB3, ACTC1, H1-2, MRPL10, FBL, TIMM23B, CCDC88B, HRNR, PLCB3, TMEM161A, EFTUD2, XPNPEP3, RPL15, PDCD6, PRPF8, APOD, ARPC2, G3BP1, FRY, PDHA2, DCD, ARF1, HAT1, S100A14, ACKR1, DDOST, DDX25, SNX32, RPS27A, SPCS2, H2BC18, DNAJB9, COL1A2, SAMM50, ALDH18A1, RALA, COPG2, GLUD1, MAT1A, SNRPC, GPD2, MTOR, SERPINB4, NAP1L4, SEPTIN2, HNRNPCL2, STRAP, CSNK1G2, PYGB, KRT17, KRT33B, KRT6A, SEC22B, YARS2, CCT5, ENO2, KRT36, MRPS7, HADHA, LYZ, GNAS, AP2A2, EIF4G1, KRAS, TUBA4A, RPL31, PSMA1, PC, RCN2, MAST4, LDHA, CUL5, MFN2, CSE1L, SBSN, ATP2A1, ACAT1, ATAD1, H2AC7, RPS3, PABPC1, CDSN, CCDC127, PCYOX1, DSP, PLAA, PPIP5K2, ELAC2, RFC2, H2AC14, MIXL1, ESYT2, RRAS2, PDHB, PPP2R2D, CST6, ARCN1, PRPH, ARL5A, CCT2, VPS4B, AK4, CLU, PYCR2, EIF2S3B, NMT1, PSMB1, RAB3D, MYL12A, RPS18, PUM2, H2AC6, HSDL1, TUBAL3, PRPS2, GBA1, LRRIQ4, ORMDL2, PSMC3, HSPA1L, GMPPA, OCIAD1, RANBP6, KLK11, RRAGB, PPA1, CANX, ARL6IP1, COPS4, ATF1, GATD3, CCT6A, ATP5F1D, SRP14, VPS35, HINT1, MSMO1, TPI1, TRUB1, EIF3H, CCT3, HACD3, EIF3C, PRKRA, ZG16B, HBD, AIFM2, TRAPPC5, PEG10, KRT81, SNRPE, UPF1, CTNND1, TXNDC5, KRT13, GOLGA4, MARS1, ETF1, GPN1, ACTB, GANAB, DNAJC7, MRPL14, ANXA2, ATP5MF, CSNK2A1, RAB23, PUF60, ALYREF, POTEJ, RPL37A, TPP1, RANBP3, PAM16, UTS2, TGM3, RPL10A, DNAAF5, ADAM10, ERP44, STT3A, IGF2BP1, PCBP1, IGLL5, HFE, UMPS, IDE, UBE2M, SRPRA, CTNNB1, TM9SF3, ITGB1, RER1, CHST14, PPP1CB, RPL27, CBX3, ALOX12B, NME2, PCMT1, NTHL1, VAMP2, HELLS, H2BC17, KRT80, KRT28, GSPT1, TIMCC, TMX3, CST2, STIP1, HNRNPA2B1, RTL8C, NDUFV1, MOGS, ALDH3B1, GFPT2, VCL, AUP1, TSLIG3B, RAB12, ATP2B3, SFXN1, PGRMC2, PHB1, ME2, SYVN1, SLC25A6, YWHAG, GCDH, ORM1, TUBB8, CAPNS1, BUB3, PFN1, DAD1, FANCI, PSMD13, DNM1, RAB5B, AAMP, GGH, PFKP, H2AZ2, CSNK2A3, APOB, SRSF4, CCL7, PMPCA, FASTKD4, PDIA3, H2AC25, PSAP, LAP3, CTTN, PI4K2A, ACP1, PSMA4, DYNLL2, TOR1A, SERBP1, SRP68, TUBB4A, TYMP, EHD3, MPC2, RAB8A, MYH11, RAB3B, EPB41L3, MRPS2, DNAJA1, RBBP7, RPL23A, TOR1AIP1, PSMD4, H2BC11, DAP3, DDX46, COPG1, RIC8B, BPIFA1, NUDC, RPL4, RAB29, A2ML1, KPRP, PARVB, TMEM70, A2M, DRC9, ARL8A, FDFT1, ITIH4, H2BC14, U2AF1, CCT6B, DDX19A, FEN1, RAP2A, RAVER1, CAPNS2, IL37, MAT2A, PSMA5, EIF4E, AIMP2, EMD, RBM4B, PSMB4, RAB1B, CYB5R3, MRPS26, NIPSNAP1, TRIM23, CTSH, RPS29, HNRNPU, PPP3CB, H2AC20, LPCAT1, ATP6V1E1, GDPD3, FARSA, NME1, HAX1, RPL14, MRPS34, HBB, GSTP1, ALG1, ACSL3, CPNE2, DLAT, C3, FLG2, TFAM, CAPZB, RAP1B, AZGP1, TST, RFC5, CUX2, VWA8, GNA11, CDK11A, PSMD12, CTBP1, FUS, NRAS, H2AX, APOC3, DNM1L, ACTG2, SHMT1, NVL, SLC25A11, CDK1, STATH, EEF2, AMZ2, ETFB, ECI1, RPL23, RAB6C, GPI, RAB11B, LMNB1, EIF4A3, CYC1, PSMA6, PRPS1L1, GOT2, MYO1B, POF1B, NDUFS8, CFDP1, MYL6, APMAP, PKM, HKDC1, COX6C, ATP1A3, RAB3C, DCAKD, APOA4, NSF, TUBA3E, INSR, APOA2, TMED9, NDUFB10, AURKAIP1, MTHFD1L, DDX3Y, CLPTM1, ERGIC1, RBMXL2, RANGAP1, DEK, ANXA4, RPN1, MRPS18A, COPZ1, MCMBP, YBX3, FEM1B, HNRNPCL1, GNB4, CLPX, PPP2R2C, ATXN1, EFHC1, NAA11, YOD1, MSI2, LCN2, DDX39B, HYOU1, EIF3L, DCAF6, KRT85, GNB3, CNP, UBE2D3, VAMP3, LRPPRC, ATP6V1B1, KPNB1, CUL2, AHSA1, EIF3CL, HK2, ATP1A2, DSG1, SH3BGRL3, ACSL1, EIF3D, ATP2A2, ARL8B, PDHA1, EPHX1, AGPS, HBZ, MRI1, BRAF, PRKAR1B, CAND2, SNRPD2, ACACA, G6PD, KRT23, AHNAK, TECR, DNAJB2, RPL5, CCDC175, RBFOX3, UCK2, TUBA8, UBB, RBFOX1, ALDH3B2, GFPT1, MTHFD1, TARS2, EIF4A2, PPIA, ATP5PB, H1-10, PGK1, CNNM1, IQCF1, CSTA, NDUFA5, ORC6, RAB7A, PLXNA2, RAF1, BLVRA, RBFOX2, ILF2, ME3, LTF, EIF3E, SRSF6, PISD, JCHAIN, APOE, MAP7, UBE2N, POR, RPS3A, NEFL, NAMPT, TOLLIP, RPS25, MSH6, APOC2, AMY2B, FADS2, RAB38, TIMM23, EEF1G, CKAP4, IRAK1, KLKB1, HNRNPC, NDUFA13, SCG2, MPST, RPL39, RRAGA, EIF5AL1, PTBP2, PZP, KRT73, NT5C3A, H2AC21, H2BC12L, GSTK1, GAPDHS, C6orf136, RASSF9, TNPO1, RPS21, SEC61A2, SCAMP3, UGGT1, ESYT1, SLC25A4, UXS1, SRSF3, SDF2L1, ALOXE3, SAR1A, UNC45A, GNAL, SLC3A2, EIF2S1, ATP2B2, KRT15, RTL8B, EEF1D, CREB1, CUL4B, KRT38, KLK5, DYNLL1, SNRPB2, MYH10, GNAQ, XRCC6, KRT31, MCM6, PLBD1, SLC41A1, RPL35A, RPS2, RFC4, MCM3, RIMOC1, NDUFS2, SRRT, RAC1, CCDC86, PRDX5, A1BG, ARFGEF1, TPM3, YWHAE, RPL13, SMARCA5, PSMC2, GNB2, MAP2K2, ERLIN1, VAT1, HDLBP, UBE2E3, IDH3B, WDR5, HM13, ELOVL1, RHOB, IPO4, KRT8, SSBP1, ZNF701, RBM4, DDX27, TMEM109, KPLCE, RPSA, ANXA6, RHOA, SRRM1, POLR2B, PRDX6, CALML3, PTRH2, SERPINB3, PRDX1, WBP2, PLXNA4, PSMA7, PABPC3, FLNB, RPS5, PSMD6, SNRPD3, S100A2, RAD51, GALK1, PSMD2, LARS1, PKLR, PBDC1, TPM4, RAB9A, RPS17, AAAS, SDF4, SUCLG1, SRP54, RPL7A, PPM1F, KRT72, IRS4, IPO5, HNRNPK, KMT2C, RAB18, NPM1, MYH9, FARSB, STRN3, SLC41A3, PABPC1L, PUM1, PPP4R3A, PPP4R3B, EIF3I, PAICS, ACTG1, ATP5PD, KRT35, LGALS3, NDUFS6, TLK1, DDX19B, ATP13A1, VSIG8, PPT1, KIF1C, PEX16, PRDX3, HRAS, LETM1, LY6D, KDSR, EIF4E2, POTEI, C1orf226, PTBP1, SEC61A1, KRT33A, CLPB, PNO1, AHSG, FSCN1, ITGB5, COA7, STK39, GM2A, TUBG2, MAST1, UBR4, RAP2C, FLNA, RPL30, XPO1, DNM2, RPS24, PPP2R2A, PSMD9, KRT78, ARL5B, RPS6KA3, UBR5, ALDH2, HLA-B, ACACB, CHD5, ANXA1, PCDHA8, CNOT1, CSNK1G1, JUP, COQ8A, ACTN1, KIAA2013, HARS1, UBE2E1, DDX3X, RHEB, RPS6KA1, PTP4A2, BLMH, GPHRB, KRT79, TIMM44, AGK, IQGAP2, TGM5, CHD4, FHL1, YWHAQ, PGRMC1, PDIA6, ATP6V1E2, FLG, PPIB, HSPA5, CNOT9, CEPT1, H2BC13, ALB, ZNF888, RTCB, H2BC9, EIF2AK3, HNRNPA0, UBE2NL, EHD2, FABP5, NOP2, TRIM28, ANK3, IMPDH1, RPL35, IER5, KRT3, PHETA1, KTI12, TRIM4, POLDIP2, CHP1, HNRNPH2, CALR, SLFN11, TMEM167A, HSPA9, OGFOD3, MLF2, PRDX2, TRIP13, TXN, SACM1L, GSN, RPL29, SMARCA1, RPL19, RAB4B, TADA2B, XPO7, PABPN1, NCCRP1, DNAJC19, DENND5A, HSP90AA1, HNRNPL, HBG2, RPS13, PLBD2, MFN1, GLRX3, ATP5F1B, SEC61B, HPX, METAP2, FLNC, PSMC6, STUB1, EHD1, RAB21, RPS16, GNB1, TMEM33, H2AZ1, ATXN10, TARS1, LDHB, TIAL1, RPL24, TMPO, ANXA5, SEC63, APOO, GET4, CTSC, RAB1A, OAT, SYNCRIP, DIRAS1, APRT, PCCA, PCNA, MLEC, PTK6, MAP3K15, IDH2, DPM1, HDHD5, H2BC12, RAB2B, DSTN, INO80, MASTL, MT-CO2, UBL5, PSMC4, AP2M1, HLA-A, NEFM, BCAP31, VAPA

Column: mmc2.xlsx-Stimulated_Unique-Ensembl_Gene_ID
Genes (146): PLAA, ATP6V1E2, ALDH1A3, ACSL4, SERPINB5, P3H4, CCDC22, TRAPPC1, PEBP1, MAP2K1, RAP1A, SEPTIN6, HDLBP, PGRMC2, IL37, SRP9, FRYL, NAPB, TMOD3, LMAN1, CDC37, PYGB, SEPTIN8, TRUB1, FADS2, UBE2G2, FDXR, PNPT1, SRRM1, LIG3, MRPS18A, CFDP1, NARS1, TIMM29, SEPTIN14, TRABD, HLA-C, PYCR1, SEPTIN11, QKI, FAM162A, PPP4R3A, CNIH4, ELOVL1, NSUN4, LRRC1, ATP6V1E1, RAB3B, MAP2K7, PPM1F, ME2, MYL6, GRWD1, EPHX1, PABPN1, ATP5ME, KRT36, ANXA11, ENO3, TKT, ORC6, H2AC1, TMEM97, CCDC178, ATF1, AIFM2, ME3, RFC3, UCHL1, MCM8, LPGAT1, EIF3F, HINT1, H2AZ2, IL36G, PRMT1, LEMD2, TRMT10C, MRPL10, H2AZ1, FRY, CRTAP, GNA13, TPM2, LCN2, SLC25A4, PPP4R3B, SAR1B, TMEM109, MTX2, VAPB, CCDC127, CDC42, RRAGB, SLC27A2, SEC23A, ERP29, NT5C3A, MFGE8, KRT84, MAP3K15, DDX47, KHSRP, HM13, ENO2, GPHRB, RPLP2, CTSH, GSPT1, PPP4C, TUBB8, RBMXL2, GNAI2, GSPT2, PREB, MSMO1, SAMM50, FKBP4, H2AC21, PRKAR1B, UBIAD1, DNMT1, RDH14, CCL7, CREB1, RPA2, SLFN11, AMZ2, TOR1A, RBBP7, ANXA6, SND1, MRPS34, TPM4, H2AX, SLFN13, CHST14, UBXN6, GPI, MYG1, NDUFAF2, VPS25, AP1M1, ERCC2, STAG3, RAB23

Column: mmc2.xlsx-Stimulated_Unique-Gene_Symbol
Genes (155): RAB23, AP1M1, H2AC1, HINT1, CDC37, FKBP4, STAG3, LIG3, MYL6, MRPL10, ENO2, SEPTIN14, ORC6, ERCC2, TRABD, KHSRP, SCAMP3, SAMM50, PABPN1, CCDC127, ATF1, CHST14, VPS25, EPHX1, LCN2, PYGB, GRWD1, NT5C3A, IPO4, ATP6V1E1, TRUB1, UBXN6, TMEM109, ATP5ME, LPGAT1, DNMT1, ME3, GNAI2, NDUFAF2, FAM162A, AIFM2, MAP3K15, IL36G, CCDC22, DDX47, CFDP1, KRT84, ATP6V1E2, AMZ2, UCHL1, RAB12, RAB3B, RAP1A, EIF3F, FDXR, HM13, GSPT1, PEBP1, CCL7, GSPT2, ME2, SLFN13, TPM2, UBIAD1, TKT, FADS2, TMEM97, ACSL4, MAP2K7, ELOVL1, ATAD1, TPM4, PRKAR1B, SEC23A, CRTAP, PLAA, SLC25A4, ANXA11, VAPB, TUBB8, PREB, H2AX, IL37, GNA13, MRPS18A, H2AZ1, SAR1B, LMAN1, MTX2, RPLP2, HLA-C, TMOD3, PGRMC2, PNPT1, CDC42, SND1, MAP2K1, SEPTIN11, SEPTIN8, ALDH1A3, H2AZ2, SRP9, MCM8, NSUN4, MYG1, RDH14, KRT36, GPHRB, FRYL, RRAGB, ANXA6, TRAPPC1, CREB1, SLC27A2, RBBP7, ERP29, STATH, MSMO1, FDFT1, RFC3, NAPB, SERPINB5, LRRC1, CTSH, SURF4, PPP4C, PYCR1, TRMT10C, RBMXL2, CNIH4, SLFN11, LEMD2, CCDC178, SRRM1, NARS1, RPA2, H2AC21, QKI, TOR1A, PPP4R3A, ENO3, SEPTIN6, PRMT1, MFGE8, UBE2G2, GPI, HDLBP, PRSS2, FRY, MRPS34, TIMM29, P3H4, PPM1F, PPP4R3B, KRTAP16-1

Column: mmc2.xlsx-UnStimualted_Unique-Ensembl_Gene_ID
Genes (49): UFD1, RNGTT, ORC4, BSG, ARHGEF18, PRPF6, RPL3L, PDS5A, RBSN, C9, STRIP2, TRAM1, FKBP11, ACTBL2, SERPINC1, UQCRFS1, MRPL58, HS2ST1, NOP53, MED12, TMEM11, MYO1A, APCS, RAB31, SUN2, F2, KNG1, GIPC1, MTG1, GNG12, SRSF7, MRPL30, PIGR, MRPL46, HDDC2, SKIC3, DLST, MLH1, LRG1, CHCHD1, ACOT8, SCD, PPIE, KRT26, MARK2, TTC19, MMS19, RGS11, PSMD10
